Paper: PMC11565111
Source: Rummagene, which extracts columns of genes from supplementary tables. Genes are given as human symbols even where the study used another organism, and not in the table's order.

Column: jgo-15-05-2129-supplementary.pdf-1-KEGG_NECROPTOSIS
Genes (153): STAT2 IFNAR2 IFNA2 BID FAS IFNA6 MLKL IFNA10 CHMP3 IL1B BAX IFNA21 STAT6 CAMK2D PARP2 BIRC3 H2AC15 H2AC17 EIF2AK2 XIAP FTH1 STAT3 PLA2G4F SMPD1 IFNA16 IFNA7 VPS4A CHMP6 MACROH2A1 PLA2G4B SQSTM1 PYGM RNF103-CHMP3 FASLG IFNA5 PYGB ZBP1 JAK3 TNFRSF10A IRF9 SLC25A31 IFNA17 PLA2G4A CHMP4A JAK2 CAMK2A TICAM1 NLRP3 PLA2G4E SLC25A5 CHMP2A CHMP2B TLR3 JMJD7-PLA2G4B CYBB SPATA2 IFNB1 PARP4 H2AC25 STAT1 IFNA4 H2AZ1 PLA2G4C H2AC12 ALOX15 H2AC20 PARP3 H2AC7 IFNAR1 SHARPIN RIPK1 RIPK3 TNFRSF10B TNF H2AJ H2AC4 VDAC1 VPS4B TYK2 CASP1 TRADD TNFAIP3 IFNG IL1A MACROH2A2 IFNGR1 USP21 TRPM7 CASP8 TRAF5 CHMP5 MAPK8 H2AC18 CFLAR PLA2G4D H2AC8 AIFM1 PYCARD TICAM2 H2AC21 MAPK10 H2AC1 SLC25A4 IFNA13 SLC25A6 PPID H2AZ2 CHMP1A H2AX DNM1L BIRC2 FADD IL33 TRAF2 SPATA2L H2AB3 CAMK2G H2AC19 TNFSF10 IFNA14 CYLD STAT4 GLUD2 CAMK2B TLR4 H2AB1 CHMP7 HMGB1 JAK1 GLUL CHMP1B PYGL CAPN2 CHMP4B VDAC2 FAF1 HSP90AB1 RBCK1 TNFRSF1A STAT5B STAT5A FTL RNF31 CAPN1 IFNA1 H2AC11 HSP90AA1 MAPK9 PGAM5 IFNA8 GLUD1 IFNGR2 VDAC3

Column: jgo-15-05-2129-supplementary.pdf-1-REACTOME_PYROPTOSIS
Genes (27): BAX CHMP4C CHMP2A CHMP4B IL1A TP63 CHMP3 CASP5 CHMP7 CHMP6 BAK1 IRF1 ELANE CASP4 IL1B IRF2 CASP3 GZMB HMGB1 GSDMD CYCS TP53 CASP1 IL18 CHMP4A GSDME CHMP2B

Column: jgo-15-05-2129-supplementary.pdf-1-KEGG_APOPTOSIS
Genes (87): CSF2RB MAP3K14 IKBKG CASP10 XIAP BIRC3 IL3RA CASP8 FAS IL3 MYD88 PRKAR1A TNFRSF10B BIRC2 PIK3CG AKT3 NGF PRKAR2A TNFRSF10D ATM PRKAR2B CHP1 CHUK BID PIK3CA PIK3CB EXOG PIK3CD IL1R1 NFKBIA PPP3R2 AKT1 BAX BAD TNFSF10 CASP3 AKT2 IL1B PRKAR1B NFKB1 CFLAR IRAK1 CASP9 TRADD RELA IRAK3 NTRK1 PRKACB PIK3R3 TNFRSF10C CAPN2 IRAK4 PPP3CB IKBKB CYCS IRAK2 ENDOD1 ENDOG CAPN1 PRKACA RIPK1 PRKACG IL1RAP PIK3R2 PRKX CASP7 CASP6 PPP3CA FADD CHP2 TNF PIK3R5 FASLG IL1A PIK3R1 AIFM1 BCL2 TNFRSF1A TRAF2 TNFRSF10A PPP3R1 DFFA TP53 APAF1 PPP3CC BCL2L1 DFFB

Column: jgo-15-05-2129-supplementary.pdf-1-HALLMARK_APOPTOSIS
Genes (153): CASP1 DNAJC3 GADD45A IER3 TIMP3 CREBBP BCL2L2 PDGFRB BCL2L1 GSN IL1A GSR TOP2A CDKN1B F2R IRF1 CD38 LGALS3 DAP3 PDCD4 PMAIP1 CDC25B EBP GCH1 TAP1 ANKH WEE1 RHOT2 HGF PLAT BCL10 RNASEL CCND1 ATF3 SAT1 BTG2 ROCK1 APP CTNNB1 IFITM3 RARA PLCB2 ENO2 SPTAN1 SOD1 SLC20A1 VDAC2 TGFBR3 DNM1L ADD1 PRF1 ANXA1 RELA MCL1 CD69 CASP8 TSPO LUM BIRC3 EMP1 DCN KRT18 TNFSF10 HSPB1 PSEN2 BCAP31 DIABLO F2 CASP2 PLPPR4 CASP4 MADD GNA15 CYLD FAS TNFRSF12A BIK PPT1 CCND2 JUN ERBB2 IL6 HMGB2 PEA15 TGFB2 XIAP TIMP2 CTH BRCA1 BNIP3L H1-0 AIFM3 IFNB1 FEZ1 TNF CDK2 EGR3 LEF1 DDIT3 DPYD SOD2 CLU IFNGR1 PTK2 BAX CDKN1A CAV1 CD14 BMF CFLAR DNAJA1 GADD45B CASP9 CASP6 ISG20 BMP2 MGMT RHOB GPX1 TIMP1 DAP BGN HMOX1 BCL2L11 IL18 IGF2R GSTM1 LMNA BCL2L10 GPX3 PSEN1 NEDD9 CD2 CASP3 SMAD7 ERBB3 PPP2R5B IGFBP6 SQSTM1 CD44 RETSAT DFFA BTG3 BID EREG MMP2 FASLG SATB1 IL1B SC5D PPP3R1 CASP7 TXNIP

Column: jgo-15-05-2129-supplementary.pdf-1-REACTOME_APOPTOSIS
Genes (153): CASP6 PSMF1 LY96 TJP2 BMF TP53 LMNB1 OMA1 ADD1 SEPTIN4 PSMC3 DSG2 PMAIP1 PSMB1 DFFB H1-1 DSG1 PSMC5 TP73 PSMC6 APAF1 PSMD8 PSMA7 PKP1 BIRC2 PSMA5 H1-3 YWHAB YWHAE PSMD4 PSMD9 CDKN2A TICAM1 APIP CD14 PSMA2 PSMD6 PSMA4 AKT1 PLEC SFN MAPK8 CARD8 STAT3 CYCS PRKCQ TP53BP2 TNFRSF10A BCL2 PSMD7 UBC CLSPN ARHGAP10 ACIN1 TLR4 TNFSF10 BAX KPNB1 CTNNB1 AKT2 PTK2 MAPK1 BID PSMA3 NMT1 DAPK3 PSMC4 SEM1 GSN GSDMD FASLG PSMB5 CFLAR PSME3 BCL2L1 UNC5B CDH1 TJP1 GZMB CASP7 DSG3 PPP1R13B H1-4 DAPK2 PSMB4 MAGED1 UBB PSMA1 DSP DBNL PSMB7 C1QBP TRAF2 E2F1 XIAP CASP3 GAS2 PSMC1 BBC3 TP63 BMX KPNA1 PSMB2 APC BAK1 APPL1 YWHAH HMGB2 PSMA8 PPP3CC YWHAG PSME2 BAD STK26 FNTA PSMD5 RIPK1 DFFA TRADD DNM1L DYNLL1 PSME1 PSMD11 FAS CASP9 LMNA UACA VIM MAPK3 UNC5A PRKCD PSMD10 PSMC2 PSMD3 PSMD2 PSME4 GSDME AVEN YWHAQ CASP8 AKT3 TFDP2 ROCK1 TNFRSF10B RPS27A BCL2L11 PSMD1 PSMB6 FADD PSMA6 PSMD14 YWHAZ STK24

Column: jgo-15-05-2129-supplementary.pdf-2-Gene
Genes (88): CHP2 CCND1 IER3 IGFBP6 CSF2RB FEZ1 AKT3 GZMB TXNIP CD69 BRCA1 CAMK2B HSP90AB1 CLU MAPK10 TLR3 SLC20A1 TGFBR3 ENDOD1 CD44 HMOX1 TNFRSF12A TIMP1 CLSPN BMP2 CAPN2 CAMK2A PRKAR2B BCL2L10 NEFH GSN DAPK1 CDKN2A IFITM3 BMX DPYD GPX3 TNFRSF10C ARHGAP10 CCNA1 GAS2 TRAF5 CDKN1A TNFSF10 BGN STAT4 TNFRSF10B PLA2G4A MAPK3 CAV1 AIFM3 DSG3 DCN PMAIP1 TP73 TOP2A PRKACB EREG IL1A CD14 PYGM E2F1 ELANE CASP7 SMPD1 RETSAT CD38 MAPT PKP1 PDCD4 IRAK2 PIK3CG EMP1 CDC25B GSTM1 RNASEL FAS PIK3R5 PIK3CD LEF1 DSG1 LY96 F2 LGALS3 BCL2 CASP5 NEDD9 CYBB
